Paper: PMC7028863
Source: Rummagene, which extracts columns of genes from supplementary tables. Genes are given as human symbols even where the study used another organism, and not in the table's order.

Column: JCMM-24-2402.nxml--Symbol
Caption: xenografted with human pancreatic cancer with A platensis led to an underexpression of endothelin **1**  The effect of Arthrospira platensis extract on the expression of angiogenic proteins in human PA‐TU‐8902 pancreatic cancer xenografts (a) and in vitro cultured cells (b)(a) In vivo dataaVEGFASERPINB5EDN1PTX3AREGFGF1(b) In vitro databPLGSERPINF1ARTNFGF7LEPTHBS2CSF2ANGPT1EGFFGF4IL1BANGPT2FGF2ADAMTS1ANGPRLCCL3PROK1CCL2HGFTYMPCXCL8
Genes (25): ADAMTS1, ANG, ANGPT1, ANGPT2, ARTN, CCL2, CCL3, CSF2, CXCL8, EDN1, FGF1, FGF2, FGF4, FGF7, HGF, IL1B, LEP, PLG, PRL, PROK1, PTX3, SERPINB5, SERPINF1, THBS2, TYMP

Column: JCMM-24-2402-s001.docx-1-Gene
Caption: or in PBS‐Tween and then probed with the corresponding primary and secondary antibodies (Table **S1**)  Click here for additional data file
Genes (8): AREG, EGF, EGFR, FLT1, HBEGF, HPRT1, KDR, VEGFA
